Paper: PMC12067872
Source: Rummagene, which extracts columns of genes from supplementary tables. Genes are given as human symbols even where the study used another organism, and not in the table's order.

Column: 12964_2025_2187_MOESM11_ESM.docx-0-AKT1
Genes (7): CDKN2A, ERBB3, KIT, NRAS, PIK3CA, ROS1, STAT3

Column: 12964_2025_2187_MOESM11_ESM.docx-0-ALK
Genes (6): CTNNB1, ERBB4, KRAS, RAF1, SETD2, STK11

Column: 12964_2025_2187_MOESM11_ESM.docx-0-ARID1A
Genes (6): CREB1, FGFR1, MAP2K7, PTPN11, RB1, TP53

Column: 12964_2025_2187_MOESM11_ESM.docx-0-AXL
Genes (6): EGFR, FGFR2, MET, RBM10, SMARCA4, U2AF1

Column: 12964_2025_2187_MOESM11_ESM.docx-0-BRAF
Genes (6): FGFR3, MGA, NUDT1, RET, SOS1, YAP1

Column: 12964_2025_2187_MOESM11_ESM.docx-0-CDCP1
Genes (6): ERBB2, KEAP1, NF1, PDGFRA, RIT1, SRC
